Paper: PMC8947141
Source: Rummagene, which extracts columns of genes from supplementary tables. Genes are given as human symbols even where the study used another organism, and not in the table's order.

Column: pone.0264953.s012.xlsx-Correlation_genes-lipid-Correlation_between_the_expressed_genes_and_the_lipidic_compounds_accumulated
Caption: genes and 36 compounds as the most significantly correlated and discriminating the two diets (**S6 Table**)  Results of the correlations between the genes and lipids contributing the most in differentiating L vs. CTRL.(XLSX)  Click here for additional data file
Genes (13): PCBP2 BCL2L13 BTBD6 TUBGCP2 VLDLR DUSP26 TMSB4X KCNJ12 MBD3 ZBTB47 HIF1AN KCNJ11 DNAJB1

Column: pone.0264953.s018.xlsx-Cluster_analysis_LvsL_P-Cluster_analysis_output; pone.0264953.s019.xlsx-PCA_LvsL_P_result_variables-PCA_results_of_variables_expressed_genes_and_lipidic_compounds
Caption: first dimensions (dim1 40.5%; dim 2 10.4% of variance). The full results are in **S12 Table**  Results of the cluster analysis performed considering differentially expressed genes and discriminant lipid classes in L vs. L+P.(XLSX)  Click here for additional data file
Genes (1026): LAMB1 ZBTB20 PNN MINDY2 PANK3 SH3RF2 KMT5B ZNF331 USP47 NEURL1 CAPN1 MTR TENT2 DDX5 PSAP TEAD4 BCLAF1 MAP7D1 TNRC6A RNF115 TTC31 SLC35A3 CDC37 RNF7 OXCT1 FOSL2 EGLN3 RAB1B PFDN4 UBA52 RORA FEM1A LARP7 CTDSP1 SACM1L GORASP2 TUBA8 CTTNBP2 HYCC1 AMIGO1 CASQ1 CNTLN DNAJB1 MAP7D3 DLD TFPI2 COMMD6 NFIL3 PRR22 CASTOR2 SRSF6 TNFRSF1A WDR62 KCNJ11 NKTR TESK1 ASPRV1 APBB3 RRAD IPO4 ADCY1 LARGE1 NNAT WDTC1 SMC4 EMP2 SCP2 CNOT6L FAM78A CDC40 PYGM SRF ITGB8 LTA4H AKR1B1 SRSF5 TAF1 LMOD2 PLEKHG3 MLEC TIA1 ZNF24 RPS6KB1 THAP2 YIPF7 EEF1A2 COMT PNMT KTN1 RBM12B CSRNP1 HOXA6 COMMD8 TRMT10C FKBP4 SF3B3 NES CHD4 TRA2A CAPN2 ABHD18 UBE2D4 TNPO3 PLOD2 CCDC88A ASB5 TUBA1A HOMER3 GGA1 ARL5A HUWE1 RBM5 TTLL3 ZNF280D FHIP2A PMP22 TUBB6 CLK1 ACKR1 CPEB4 ZFC3H1 EHD4 CAVIN4 AHCY WDR1 RIPOR3 RCHY1 ZNF358 RFX7 ATP6V0C ACRBP TRAPPC1 SCARB2 ZNF146 NBEAL1 CREBZF FBXO11 SLC44A1 ATRX AMOTL1 KY KIF20B SLC25A44 YOD1 ACKR2 GTF2H3 SLC25A39 KBTBD8 BAG3 ZNF674 MCF2L COL5A1 NFIX TUBB4B DCUN1D1 EEF2 FRS2 HSPB1 EIF2B2 CARM1 RPS5 MICU1 IKZF2 PAN2 TRPC1 LENG8 COMMD10 FAM193B MYC PCGF5 CEP290 MYADM ZNF292 ATXN10 EMP3 ZNF605 TUT4 TRIM23 MIS18BP1 SAT1 MIDN KRR1 ANXA2 PLEKHM2 EMP1 XBP1 PCMTD1 COX17 VEGFA ARID5B SRSF1 ASB16 SLC16A5 TMEM161B CDK3 PRPF3 HTRA1 PATL1 ZMYM1 GIN1 ZNF473 LATS1 PROB1 AEBP2 NCOR2 EFCAB8 SEMA4D FMR1 AGAP3 RHOBTB2 GATAD2A SNAPC5 ZNF527 NDUFC1 TMEM263 AKT1S1 ANKRD12 R3HDM2 RBMS3 NDUFB1 SNX13 WSB1 MPP1 UBE2V2 CIC HCN2 DGKE CALCRL NAPB IL18BP TTBK2 KDM7A GNAI2 PPP3CA LNX1 DYNC2I1 PPP1R3A ARL14EP MMP11 GANC EFL1 REPIN1 KIF3A RAD50 NFKBIZ RSBN1 GOSR1 BHLHE40 ZFYVE16 STK40 SEPSECS SRPRA COQ3 TMEM170B RABGGTB CXXC5 XPA SRM SLC7A2 INO80D CAV2 PRELP MOCS2 ART1 AKAP9 HNRNPH1 CD83 ZBTB47 ABCF2 UBALD1 TIMP2 MAPK3 CACNG1 SLC41A1 IGF2 CUL5 LRRFIP2 TRIP11 EBF3 PKNOX2 QKI PPP1R3C ENG MTOR COL1A1 COASY LRCH3 RHOC CIAO3 ACAP2 ZNF280C SYCP2 OTUD1 TRMT11 ACOT13 SLC2A3 NAPEPLD PTPN4 STAG2 CAPZB PDIK1L ZYX CPT1B DMXL1 PKN1 ZNF770 FBP2 CEP83 GOLGA4 MICALL1 CDKN1A FKBP3 FOXO6 COPS9 CACNA1S SLC25A23 CSNK2B PLOD1 EIF1AX ACADM PCBP2 RPS27L UBXN7 PHACTR2 USP45 LAPTM5 TRIM59 TCEA3 CEP97 MYH9 RPL22 PKM TMEM182 TECR GPATCH8 PPIG SNAP23 CCNL2 NDST1 PTDSS1 SGCA SIM1 LRRCC1 TUBA4A ATP1A1 BORCS7 FKBP10 NDUFB5 BABAM2 UBQLN4 DHX32 THRA MYO1C HOXA5 CCDC61 IFT74 CATSPER4 LIMS2 SVIP RNPEPL1 HSPB6 HERC4 SCAF11 ATP2A1 TBC1D23 NDUFB3 ZNF197 CTIF HMGA1 LIN7C RBM41 HIGD1A KDELR1 TEX9 MN1 MAP10 SMC6 FOLR1 ACTN3 LINGO1 AFG1L TLN2 ZFX RNF125 ZC3H6 CHRNB1 SMC5 GNG11 MOB1B LRP6 GUF1 PPARGC1A KLHL24 PIP4K2B SLC9A5 PGAM2 CTNNA1 BAZ2B RIN3 SRL LSG1 RYBP CCAR1 TASOR RHOQ RALGDS DPY19L4 NIN THUMPD1 ACSL3 ESF1 SELENOW ADGRE5 RALGAPA2 THOC5 TRPM7 RPL18A PUS10 SLC4A10 LIMS1 FKBP5 LIMK1 PLEKHN1 CXCL2 EHD1 CEP250 SLC43A2 NXF1 PLEC MDM4 CDC37L1 TRIB1 UTP23 ATP1B4 SMIM20 CDKN2AIP PAN3 DIP2A TRADD STARD9 NEDD4 STXBP3 SNX2 ZC3H11A NFATC1 FLNB RSRP1 HCFC2 HOOK3 RPL23 GREB1L TBC1D12 KCTD2 CENPB IPO9 COX10 NR4A3 TIGD5 SGK1 SLK PDE1A MYOM2 COBL SNTA1 COX7A1 SEC61A2 ANXA6 CAB39 BGN KIAA0408 EEA1 PPP1R9B UBE2Q2 HDLBP UBA1 XIAP RBM38 HK1 DECR2 ESCO1 MYH7B DCTN4 VAT1 CD151 HSPA6 ZBED5 USP10 LMNA ATL2 SMYD1 RXRA LVRN ZRANB2 U2SURP PPFIBP2 MTMR9 DGKZ XIRP2 DUSP19 UBN2 COL1A2 XIRP1 LSM5 FAM13B EHD2 CTSD SBNO1 GRN SMTNL2 RASGEF1B NCAPD2 EXOC5 PAXBP1 ZMAT3 CLPTM1 MIB1 LDHA XPO5 ROCK2 GFPT2 NFIC SCAMP3 IP6K3 FAM217B FILIP1L GUCY1A2 GBA2 THBS4 TSPAN13 MAP2K2 VARS1 CTSB CDH13 DHRS7C PCGF6 DEDD EPB41L5 CCDC82 ALG13 CADM2 THBD PARD3 SLC12A2 ZNF518A ALS2CL ARRDC3 SESN1 DEK RICTOR MED23 TMSB4X DYSF STOML3 ATP5ME RETREG2 ACTA2 MRPL33 BTC KMT2A LRRC20 CDC14A CD9 ITGA5 TRIAP1 CAVIN1 TIMP1 SLC39A10 UAP1 DGKH TPP1 STAT3 ANGPTL2 CNN1 EPN2 PLEKHO2 PPP4R3A WNK2 OS9 STRIP2 MAN2B1 ZBTB1 PTAR1 LACTB SERPING1 STRN4 RRAGA CETN3 PRPS1 ZDHHC3 XPO7 THY1 EPN1 KIAA1671 FRYL SMIM10L1 ATF3 CCDC66 GNG10 ATM PSIP1 EVI5L PRRX1 PACS2 ECM1 SAMD11 MYO18B UVSSA DHCR24 SERPINE1 EPC2 COL6A2 BCL2L13 CD2AP DYRK1B HAUS6 ARHGAP35 SELP CDAN1 PTS TBX18 LGALSL STX17 HYCC2 SPAG8 VPS26B CEP85L CRAT MAX AARS1 MUSK ZZEF1 VPS11 ZDHHC2 TRDN DDX17 PCGF2 DOT1L NSD3 ATOSA GET3 NAA60 CACNB1 GPRC5A CNTFR SLC38A4 WAPL SPRY1 TMED4 GPRC5B GPRC5C MPHOSPH10 DAB2IP SYNPO2 ULK3 PELP1 TMEM38A BCAR1 OSGEPL1 THAP5 PLN UBAP2 VPS51 GAPDH PPP1R3B DNM2 DMTF1 REEP3 SUPT20H TTC14 UBTD1 TRPV2 ZNF558 CIRBP CDC50A PWWP2A FBXO31 IL6ST SAFB2 OTUD6B MSI2 ZNF10 ZNF76 SUB1 LPL EGFR GPI LTBR EMD TRAPPC9 ERBB4 TUBGCP2 CFL1 DENND2B RNPC3 TRIT1 EXOC3L1 MYOM1 PABPC1 SERPINF1 MYH14 NOXRED1 SELENON HR C1S CCDC186 KLHL17 CCDC117 MBNL1 ATN1 CLK4 ZNF572 LMBRD2 LRIG2 TNFRSF1B MYNN VPS26A GIGYF1 ATP5MK OGT DYM TIPRL CHMP5 ZC3H15 LASP1 DDX23 NSRP1 FOXK2 USP54 TUBB TNIP1 SAMD8 CD74 SND1 ZDHHC17 ADD1 PNISR PRKACA FLOT2 ANKRD23 PYGL NOTCH4 ADAMTS6 TEF FAM53B MON1A CD44 TFEB PSMC6 DUSP1 CAPNS1 LYRM2 PDHA1 PLTP TRPM6 WDR17 SNX4 RHOG WDR75 SYNPO PRPF39 RHOF KBTBD3 EMC2 TMEM65 ADPRM RAPGEF1 AVIL FGFR1OP2 TADA1 COX6C ARAF POLR1A NEXN GNB2 SRSF2 SIRT2 SPEG KLHL21 CARNS1 RALGAPA1 SREK1 BBS5 PLA2G4B ETNK1 RNF149 SLTM HNRNPDL ABCA6 DUSP11 ERBIN MAFF SPPL2A GCLM ABCC10 HSF1 ETS2 MYBBP1A PTMS SMG1 NBAS SNRNP200 NRIP1 ANGEL2 RBM25 RAD23A FOSL1 GPN3 DPYSL3 ZNF354A RMI1 KHDC4 ITGAV ACYP2 SYMPK TMEM106B CLCC1 ITIH4 DPM1 NUCB1 EIF4B NDUFA5 DCTN1 SLC60A2 RYR1 HP1BP3 VIM USP22 FMO2 TAPBP KIAA2013 CCNT2 TIMM8B MYEF2 ERGIC3 SLC37A4 ADAMTS20 CCDC81 CRYAB SLC25A46 MED13 TOP2B JUND RPS6KA3 STAB1 PRKAR2A ARAP3 TAGLN2 LRRC2 KLF10 ITSN2 RTN2 TAF6 ENO1 RIF1 GPR157 PLBD2 RSRC2 CYB5R1 SCOC TEAD1 RRP12 TBC1D16 POPDC3 BCKDK RXRG SRSF11 REV3L HOXC10 NEO1 GORAB BCAM SLC30A9 CHP1 PRAF2 LUC7L3 SCN4B SAMD1 THOC2 MYSM1 FANCG TAOK1 PREP ANXA11 TGFBI MMP2 BTG2 MSN RND3 SREK1IP1 HMOX1 BDP1 PTCH2 CDIP1 C2CD5 PPM1G TPI1 ACTA1 CEP135 YIPF4 ZMIZ2 TPR TM2D1 DNAJC19 PIK3CA FLNA PPTC7 SMC3 PGM1 HPGD WDR97 TPGS2 DNM1L JAK1 BAG4 MIF4GD TIMM29 ZBTB35 PSMA3 NACC1 GOLGB1 LUC7L TMEM33 MSANTD2 VLDLR PPP1R15A SLC25A36 CLIP1 SHISA5 DNAL1 SSBP3 JPH2 SERPINH1 DZIP3 KIF5B RNASEK PROX1 POMGNT1 MVP BTAF1 ATP1A2 PDE7B USP5 ARID4B SUPT3H PPP1R12A SF3B1 SLC4A7 SHANK3 XRRA1 FNBP4 KLHL11 EFCAB7 FAM185A SLCO5A1 TAF1D SLC30A5 PFN1 USO1 TMA16 RNF144B NRBP1 PEBP4 RAB11B SOD3 OCIAD1 NEMP2 SACS CLU ZBTB6 TAF13 MARK4 LRIG3 NIPBL BAG6 ACVR2B RBM26 ICAM1 CAVIN2 THBS1 MRPL37 CCPG1 COX7C SRP14 LGMN SRSF10 KCNJ12 ANKRD13B TFPI PHC3 DDIT4L KLHL28 PDK2 PHIP SAMD4B PLPP7 MAZ MAN2C1 MEF2D E2F4 MYLK2 ZMIZ1 ASB12 FBXO32 HHIPL2 SMUG1 UACA MAP3K2 HSPA5 FOSB TBKBP1 GYS1 AP2M1 UQCRB VPS4A ATP1B1 ZER1 ETAA1 MFGE8 POPDC1 SP3 PTGR2 CHAC1 ZCCHC8 MARCHF7 FBXL20 GDI2

Column: pone.0264953.s011.xlsx-PCA_LvsCTRL_result_variables-PCA_results_of_variables_expressed_genes_and_lipidic_compounds; pone.0264953.s011.xlsx-Corr_eigenvalues_var_and_ind-Correlation_of_individuals_eigenvalues_with_the_variables_expressed_genes_and_lipidic_compounds; pone.0264953.s010.xlsx-Supplementary_table_4-Cluster_analysis_output
Caption: and the correlation of the individual eigenvalues with DEGs and lipids are reported in **S5 Table**  Results of the Principal Component Analysis (PCA) of the differentially expressed genes and discriminant lipid classes in L vs. CTRL.(XLSX)  Click here for additional data file
Genes (151): STRN4 CASTOR2 SMTNL1 RALGAPA2 PLEKHM2 NAA10 PEX19 ARAF ARHGAP35 PGM1 CAPN2 GATAD2A EPN1 KIF1B NEURL1 DIAPH1 STK40 POLG MYBPH PCBP2 MYOZ1 TFEB ATF4 ABCF2 LMOD2 EEF1A2 POMGNT1 DHRS7C IDH2 CLTB APOBEC2 ARHGEF10L MYO18B MRPL37 EMG1 DCTN1 DYRK1B GET3 DES BCL2L13 NFIX CCNYL1 MAPK6 RHOBTB2 LRRC42 DUSP3 SYNPO UBAC1 SPP1 ANXA6 UBTD1 KCNJ12 PTDSS1 E2F6 ATP2A1 EPN2 RNPEPL1 WDTC1 SCRIB BNIP3 EVI5L PARD3 LRRC20 TMEM266 KIF1C CFDP1 CENPB MLF1 RBM38 DOT1L MOB2 MAPKAPK2 PRKAR2A VARS1 FITM1 AKR1B1 VLDLR NCOR2 PEBP4 ACTA1 PRKCA ARID5B BTBD6 SCN4B ZZEF1 KEAP1 EIF1AY MAP7D1 GPR157 PPDPF ACTN3 PGP MYLK2 TMSB4X IGFN1 SLC37A4 ATN1 SLC43A2 SPEG KCNJ11 ELMOD3 PYGM REEP5 COX10 AMIGO1 CMYA5 HSF1 RXRA DUSP26 HCN2 HOMER3 TNNI1 PKNOX2 SHISA4 PDLIM7 TEAD4 RILPL1 GGA1 FBXO32 KIAA2013 NDUFS8 TUBGCP2 PGAM2 MBD3 ZNF358 FEM1A DNAJB1 RAB11B RABEP1 FBXO31 RPL3L CSRNP1 GRB10 HR LIMK1 UBXN6 BCKDK AHCY PRPS1 COL3A1 ZBTB47 PPP1R3C POLR1A MDM2 ZNF628 TNIP1 ADCY9 TUBA8 CSRP3 DBNDD2 HIF1AN

Column: pone.0264953.s017.xlsx-Foglio1-Official_gene_symbol
Caption: L. The complete list of genes and levels of expression can be found in **S11 Table**  Genes differentially expressed in L vs. L+P comparison, their average expression levels and their complete information.(XLSX)  Click here for additional data file
Genes (1027): PRRX1 GIGYF1 STARD9 HOOK3 PDE1A DEDD HOMER3 SIRT2 BGN PCBP2 MAP7D3 RNF125 RAB11B SLC2A3 RALGAPA2 TNFRSF1A LRRC2 CEP135 ASB12 COMMD8 FBXO11 PCGF2 EMP2 HSF1 XPA ZNF331 SLC7A2 TFPI2 UBN2 ZZEF1 CEP250 FHIP2A PATL1 ZBTB20 SERPINF1 CXXC5 RIF1 EMD RRAGA EXOC5 TMEM106B SGK1 U2SURP MLEC CTSD CREBZF THOC2 BAG3 OGT ACYP2 ZYX WSB1 SACM1L FOXK2 CCNT2 DGKH TAF13 TENT2 DLD CHD4 TMEM38A SNX4 CATSPER4 ZFYVE16 SLTM SAMD11 SRM HTRA1 SRSF5 PRPF3 GOLGB1 TRPC1 PKN1 SLC38A4 DYSF KLHL21 BAG6 ASB5 KMT2A NDUFB1 DDX5 MYADM PTDSS1 ALG13 CEP83 MSI2 CLPTM1 RALGAPA1 MTR LRRC20 UBE2Q2 CCDC82 EIF4B HOXC10 IFT74 ZNF518A CNTFR PCGF5 KIAA1671 UTP23 CCDC61 NDST1 PRR22 CEP97 USP22 EXOC3L1 ATP5ME DUSP1 AFG1L MVP SMIM20 TIMP1 AP2M1 IPO9 CAVIN1 ATRX LNX1 SELENON SCOC PROB1 NOXRED1 KIAA2013 PSAP SERPINE1 RPS5 ATOSA SHANK3 COMMD10 PAXBP1 ITGB8 ACTN3 HCN2 MYSM1 LIMS1 DNAL1 ACVR2B PRKACA GET3 LATS1 DDX17 VLDLR NR4A3 TFPI INO80D RND3 STXBP3 PLOD2 UBALD1 RBM38 UBAP2 NFIL3 POPDC3 TRMT11 PLEKHO2 EMP3 TBX18 SPEG TUBA8 STRN4 TRPM7 CRYAB GPRC5A COMMD6 OCIAD1 ESCO1 COPS9 LSG1 CDKN2AIP SESN1 USO1 MYEF2 MYOM2 PHIP LARGE1 PPP1R15A GDI2 THBD SF3B1 SLC37A4 MAN2C1 ACKR1 R3HDM2 ECM1 CAPN1 ZNF572 MAP3K2 MON1A CDC50A LACTB UACA CNOT6L RTN2 PTPN4 PPP3CA THBS1 PCGF6 MICALL1 JAK1 HPGD LRCH3 KLHL28 QKI CCNL2 EMP1 CTDSP1 TMA16 PTMS MDM4 CAV2 ATXN10 WDR17 CCPG1 MTOR CLK1 EPC2 FMR1 SAMD8 DHCR24 MMP2 SEC61A2 TRMT10C CACNG1 RHOF LENG8 SEMA4D NKTR ZBED5 SPPL2A LINGO1 HAUS6 MYOM1 TPR TMSB4X SYNPO ZNF146 LAPTM5 ADAMTS6 HSPA5 LVRN PARD3 SYMPK TBKBP1 GGA1 SVIP PPP1R3A CARNS1 SLK SMUG1 RSBN1 RPL18A CHRNB1 CTTNBP2 RMI1 PLEC NRIP1 USP54 FGFR1OP2 KIF20B SLC43A2 ATP1B4 LYRM2 ANKRD13B KCTD2 ESF1 EEA1 MPHOSPH10 HOXA5 CCDC81 ACTA1 ATL2 MOCS2 PFDN4 CD151 ANGEL2 LMOD2 RNPC3 GYS1 TRAPPC1 PLTP RBMS3 DGKZ STRIP2 NFIC CLK4 EEF1A2 ZNF674 CACNA1S AKR1B1 ETAA1 NAA60 ZNF770 KRR1 KDELR1 PLEKHM2 SIM1 ARAF HSPA6 ADD1 UAP1 RBM5 ITIH4 DOT1L SLC39A10 ACADM ASPRV1 MTMR9 ARAP3 SRP14 RYBP CAPNS1 ENO1 MAP7D1 MEF2D RNF115 AKT1S1 CD2AP VPS51 PTCH2 PAN3 TUBA1A ADGRE5 YIPF7 SREK1 SMTNL2 ETNK1 SOD3 GBA2 TGFBI FAM78A TMEM182 TRIT1 CARM1 HHIPL2 BCKDK COL6A2 NDUFA5 TRIB1 LSM5 NCAPD2 E2F4 GTF2H3 FRS2 SELENOW XIRP1 AEBP2 TRPM6 BCL2L13 ARID4B BHLHE40 SPRY1 CPT1B TTC14 KDM7A FKBP4 STK40 RSRP1 ITGAV CTNNA1 JPH2 HSPB6 ETS2 THBS4 ATP1B1 DNAJB1 PTS LIN7C NCOR2 HP1BP3 COQ3 LAMB1 SERPING1 DMTF1 SMC3 FLOT2 COX10 PPFIBP2 DCUN1D1 BAG4 HYCC2 WDR62 CNN1 PPP1R12A GPI PABPC1 UBXN7 THRA LPL ITGA5 TMEM263 CLIP1 ATN1 EEF2 GAPDH DDIT4L PKM ACOT13 SHISA5 FBXL20 TMEM161B PLA2G4B NNAT TRPV2 GPR157 SRSF11 TAPBP RHOG THAP2 SLC4A10 CDC37 FKBP10 PRPS1 RNASEK ZFC3H1 NAPB FLNB MAX TADA1 ANXA6 DHRS7C CIC ART1 TPI1 FBXO31 MICU1 DECR2 SMC5 WDR1 PAN2 DENND2B GOSR1 SUB1 ZNF527 RRP12 YOD1 RNF149 THY1 KY LGMN PSMC6 SNTA1 RICTOR TEF TIGD5 JUND CCDC66 FAM53B STAG2 USP45 AMOTL1 HK1 ZMIZ2 CCAR1 RHOQ ASB16 RXRA KBTBD3 SRSF1 MYH9 ZNF605 PSIP1 OTUD1 RPS27L DCTN4 PFN1 RPL23 PSMA3 RAB1B ZNF280D SCARB2 ACTA2 LGALSL XPO7 CEP85L NEURL1 PDK2 CNTLN RAD23A PUS10 XIRP2 DPM1 ANXA2 MSN ULK3 MAN2B1 PPM1G TRIP11 RASGEF1B MAPK3 HIGD1A TAGLN2 RHOC MIS18BP1 MN1 BORCS7 KLHL24 GATAD2A MIDN SUPT3H MUSK PTAR1 CCDC186 LTBR RETREG2 REEP3 TRA2A ZBTB6 NBEAL1 TIMP2 ZNF280C ZDHHC17 CAVIN2 COL1A2 TRADD MARCHF7 UBTD1 SMIM10L1 SEPSECS ARL5A IL6ST NUCB1 GIN1 DHX32 EBF3 FMO2 ATP2A1 KIF3A CAVIN4 ARRDC3 IKZF2 EIF1AX TMEM33 CALCRL SMC4 RFX7 BDP1 SLC25A46 NFKBIZ EPN2 CDC37L1 ATP6V0C BTG2 TOP2B FOSL2 MYO1C SYNPO2 ERBIN RAPGEF1 ABCC10 MYC NFIX GNAI2 AMIGO1 TASOR USP47 PHACTR2 POMGNT1 ABCF2 MRPL33 GNB2 BTC SLC25A36 CDC14A MBNL1 SH3RF2 MED13 RPS6KA3 XRRA1 DYNC2I1 GRN UBE2D4 ZRANB2 CDAN1 KLHL11 HSPB1 TAOK1 ATF3 FILIP1L VPS4A TMED4 GPN3 MARK4 STX17 LRIG3 SF3B3 CRAT MCF2L TEAD1 CYB5R1 CETN3 PELP1 LUC7L CASTOR2 PEBP4 PKNOX2 VEGFA PROX1 NIPBL POLR1A RAD50 PYGL PNISR AGAP3 COASY CASQ1 TMEM65 ADPRM SRSF10 TNRC6A FOXO6 NES SLC60A2 USP10 TFEB AVIL ARHGAP35 MIB1 ERGIC3 SGCA SAMD4B RIPOR3 MYH14 KLF10 VPS11 PLEKHG3 PPTC7 KIF5B RXRG PDIK1L ITSN2 ATP1A2 SRSF6 DAB2IP ZNF358 COX7A1 BCLAF1 DMXL1 SLC30A5 SLC25A44 TEAD4 SLC9A5 SNAP23 SREK1IP1 GCLM SAFB2 SLC12A2 CFL1 PLN CSNK2B TNPO3 EFL1 PTGR2 SMG1 LRRFIP2 PGAM2 NEO1 GNG11 ZDHHC3 KBTBD8 ZC3H6 OXCT1 HMOX1 TAF1 MRPL37 TSPAN13 FLNA DGKE VIM CD44 REPIN1 NEMP2 RNF7 OS9 BAZ2B ERBB4 ACKR2 RIN3 MINDY2 PPP1R3B CIRBP DNM2 MMP11 BABAM2 GPATCH8 AARS1 TUBB6 PMP22 TIA1 SRF BTAF1 ACAP2 LMBRD2 TNFRSF1B ZC3H15 SNAPC5 CADM2 FBP2 MED23 EGFR REV3L RBM41 PNMT COX7C HERC4 IP6K3 VAT1 STAB1 TRAPPC9 NDUFB5 GPRC5B LRP6 EFCAB7 TAF6 COL5A1 CLCC1 CUL5 SLC35A3 TRIM59 FANCG UBA1 WDR97 ANKRD23 CDH13 PLBD2 ZBTB1 ICAM1 ZNF197 AHCY CDK3 KCNJ11 FKBP3 HCFC2 RRAD NEDD4 CTSB NDUFB3 STOML3 PPP4R3A MAP2K2 TBC1D16 KIAA0408 PNN NOTCH4 XPO5 HDLBP PPP1R3C FAM13B SSBP3 SCP2 FBXO32 EHD1 TUBA4A PIP4K2B MYH7B MOB1B PYGM TUBB TUBB4B HYCC1 DIP2A SMC6 RORA SLCO5A1 PLOD1 ENG ATM BBS5 GORAB CPEB4 GANC EIF2B2 HNRNPDL SBNO1 DUSP11 ACRBP ZMIZ1 GOLGA4 THOC5 TM2D1 ACSL3 HUWE1 CAB39 ANKRD12 FEM1A ARID5B GUCY1A2 BCAM HNRNPH1 EFCAB8 EHD4 SUPT20H NBAS MYO18B NSD3 SACS SERPINH1 PACS2 MYBBP1A ZNF354A PDE7B PRELP CHMP5 SLC4A7 TUT4 ZER1 COMT ZNF558 POPDC1 LDHA LMNA ARL14EP XBP1 STAT3 TECR CCDC117 MAP10 TIPRL GFPT2 ROCK2 UBA52 CD74 SLC25A23 MYNN PPARGC1A THAP5 EVI5L MFGE8 CTIF TCEA3 RYR1 PIK3CA LRRCC1 RABGGTB NFATC1 DEK OTUD6B GNG10 PLPP7 NIN APBB3 CDC40 ATP1A1 ADAMTS20 PANK3 KCNJ12 CCDC88A ZMAT3 MPP1 RCHY1 TEX9 MIF4GD TAF1D IGF2 IL18BP RPS6KB1 CD83 ZNF292 CSRNP1 TTBK2 TTLL3 XIAP DUSP19 ADCY1 RBM26 TRIAP1 TRIM23 EPN1 SLC44A1 CENPB BCAR1 NSRP1 ABCA6 SLC41A1 YIPF4 HOXA6 ANXA11 SELP SP3 ZNF473 FOSL1 COBL COX17 CAPZB HR OSGEPL1 TESK1 CAPN2 CIAO3 VPS26B TRDN THUMPD1 FRYL ZCCHC8 SRPRA PWWP2A IPO4 SNRNP200 PHC3 FOLR1 RNPEPL1 TNIP1 PCMTD1 LTA4H ANGPTL2 CDIP1 ZBTB35 SLC16A5 DCTN1 TPGS2 CXCL2 NDUFC1 HMGA1 AGO3 PLEKHN1 CLU AKAP9 FAM217B KMT5B UVSSA RSRC2 NXF1 TIMM29 PGM1 MAFF LARP7 SMYD1 TLN2 PRPF39 CD9 CHP1 PRAF2 KLHL17 SNX2 PREP FAM193B SPAG8 UQCRB NEXN SNX13 FNBP4 ZNF24 SCAF11 COX6C SCAMP3 RNF144B LASP1 PPP1R9B DZIP3 USP5 C2CD5 SCN4B TTC31 CEP290 VPS26A CACNB1 TPP1 DNM1L ZDHHC2 PRKAR2A EPB41L5 SAT1 ZBTB47 RBM25 DPYSL3 ZMYM1 DPY19L4 NACC1 FKBP5 GREB1L LIMK1 GUF1 SAMD1 SRL LUC7L3 PPIG RPL22 MYLK2 EGLN3 NRBP1 KHDC4 CDKN1A UBE2V2 ZFX C1S UBQLN4 WAPL TIMM8B ATP5MK ZC3H11A SND1 EHD2 SLC25A39 PDHA1 ALS2CL DNAJC19 DYRK1B KTN1 ZNF10 CHAC1 SLC30A9 WDTC1 LRIG2 RBM12B COL1A1 DDX23 WNK2 FAM185A ZNF76 TBC1D12 FOSB SYCP2 LIMS2 TMEM170B TBC1D23 RALGDS DYM MAZ ABHD18 MSANTD2 SRSF2 GORASP2 EMC2 NAPEPLD RHOBTB2 VARS1 GPRC5C WDR75 TUBGCP2

Column: pone.0264953.s019.xlsx-Corr_eigenvalues_var_and_ind-Correlation_of_individuals_eigenvalues_with_the_variables_expressed_genes_and_lipidic_compounds
Caption: and the correlation of the individual eigenvalues with DEGs and lipids are reported in **S13 Table**  Results of the Principal Component Analysis (PCA) of the differentially expressed genes and discriminant lipid classes in L vs. L+P.(XLSX)  Click here for additional data file
Genes (1024): KCTD2 PHIP USP54 CCDC186 FLOT2 COASY TRPC1 EVI5L KBTBD8 MOB1B OXCT1 THBD TRIM23 SELENON NDUFB3 NEO1 XBP1 PTDSS1 DGKH ECM1 JUND BTAF1 MAN2C1 LAMB1 EMP1 FLNB POPDC1 PPP1R3B CIRBP SNX2 ART1 CEP85L KHDC4 ZBED5 STX17 FOSL2 COL1A1 ZYX LARP7 DMXL1 TUBA1A PNN PLEC MAFF ETS2 CLK4 EXOC3L1 CD74 EHD4 TRIT1 HNRNPH1 SSBP3 FAM53B RBM26 TEAD4 UBE2Q2 PTGR2 TUBA4A TM2D1 THOC5 NAPEPLD TIPRL CNN1 SLC38A4 ESCO1 SNRNP200 EFCAB8 LASP1 VPS11 C1S MYLK2 BABAM2 PLA2G4B BTC MED13 SLC60A2 U2SURP PPTC7 NIN MARK4 ZNF358 PLTP TMA16 MAZ GPRC5A CD151 ZDHHC3 ZNF292 LIMS2 CREBZF BDP1 SNX13 SAMD8 MRPL33 HSPA5 NDUFA5 VIM RHOG MEF2D ACSL3 PDIK1L KDM7A MIS18BP1 MYH14 LRP6 NIPBL SCAF11 PKN1 DZIP3 CALCRL SYCP2 DENND2B R3HDM2 MINDY2 NFIC FBXO32 ZFYVE16 ITSN2 FAM13B BAZ2B ADPRM SRSF10 NSD3 SLC16A5 UBA52 EIF2B2 FKBP5 CIC EIF4B CNOT6L PARD3 LMOD2 ANGEL2 GCLM ZNF770 LIMK1 PGM1 NOXRED1 HMGA1 SLC37A4 DPYSL3 RHOQ EMC2 ARRDC3 HP1BP3 ZNF527 LAPTM5 NRIP1 CEP135 GET3 MYNN TBC1D16 HIGD1A KRR1 TSPAN13 ATP1A1 XIAP LPL KIAA2013 MTMR9 MMP2 REEP3 SPPL2A LIN7C MIF4GD OSGEPL1 CAPNS1 CHAC1 PLEKHO2 GNAI2 MICALL1 SMC4 SEPSECS PWWP2A ACTN3 NXF1 PROX1 UBAP2 NFIL3 RABGGTB MYSM1 TUBGCP2 NBAS SGCA BCLAF1 THUMPD1 TAF1 VPS4A ZNF280C PABPC1 AHCY SLC4A7 SEMA4D TMEM161B SREK1IP1 CCDC81 ARID4B ABCC10 PCGF5 FEM1A TRA2A ACOT13 TMEM106B OCIAD1 SBNO1 EMP3 ANXA6 RBM38 THBS4 CEP83 CLU LSG1 GOSR1 SELP CDAN1 CHRNB1 TFEB TRIP11 KCNJ12 CCDC88A UACA MYOM1 WDR62 REV3L DEK UBA1 UBE2D4 PELP1 CCPG1 TRPM7 BCAM CRYAB KIAA1671 SVIP ASB5 RBM25 CETN3 FILIP1L ITGAV ABCF2 TMEM170B ADAMTS6 SRSF1 ATRX MOCS2 COQ3 SOD3 STAB1 ARID5B CAB39 TRIB1 ZNF197 CHD4 HAUS6 SLC44A1 MON1A WAPL CD9 DPY19L4 KLHL17 DNM1L NEMP2 NACC1 ACKR1 RPL23 ALG13 GPATCH8 ATP5MK MAP7D1 LARGE1 LIMS1 ATXN10 CTSD RAD23A FKBP10 KCNJ11 HNRNPDL FOLR1 UBE2V2 PSAP PTAR1 ULK3 ARAP3 CD2AP SLC12A2 RXRG AFG1L NDST1 RBM41 LACTB ZDHHC2 THAP2 HSPB6 KMT2A FOSB PRR22 RIF1 HTRA1 COX7C ROCK2 EGLN3 PIP4K2B ESF1 ZZEF1 SMYD1 TTC14 EPN2 MAP3K2 MARCHF7 LENG8 EHD2 RETREG2 NDUFC1 MSI2 HERC4 SCAMP3 HOMER3 PCBP2 FRS2 WDR75 SLC7A2 TOP2B GGA1 GUCY1A2 EPN1 TRIAP1 HSF1 SPEG SERPING1 PLEKHN1 CRAT FBXO11 RIPOR3 PACS2 NAPB RCHY1 TRMT11 PPP3CA TMSB4X MCF2L RALGAPA1 IPO9 TRAPPC1 RNPC3 PGAM2 FAM185A PPP1R3C MYO18B RIN3 LATS1 GTF2H3 ATL2 CDH13 CUL5 TMEM263 HOXA5 COPS9 TNPO3 TENT2 PHC3 GFPT2 CAVIN1 ZNF473 VPS26B RPS27L NDUFB5 SLCO5A1 CXXC5 PSMC6 SHANK3 DYM PDHA1 PPP1R9B GIN1 NRBP1 CATSPER4 ADGRE5 SF3B1 RFX7 ZMAT3 CTIF CNTFR COMMD6 LUC7L3 AEBP2 ETAA1 PYGM DNAJB1 KLHL11 DNM2 ANGPTL2 VEGFA ACTA1 CSRNP1 SERPINH1 PPP4R3A LSM5 THOC2 CAPN1 CCDC61 EFCAB7 PRELP STXBP3 DECR2 RPS6KA3 ZNF10 STK40 FBXL20 THY1 TFPI2 GNB2 IGF2 MTR PFDN4 AARS1 SACS THAP5 DCTN1 SMC5 ZBTB47 IP6K3 ZNF674 UBALD1 TIMP2 KLHL24 NCOR2 PLEKHG3 CDKN2AIP NOTCH4 CCDC117 MYEF2 ZRANB2 BBS5 VLDLR ATP1A2 SGK1 NUCB1 STRN4 CYB5R1 SNTA1 PDE7B ENO1 COX17 ERGIC3 EPC2 ENG ZFX USO1 SEC61A2 SRSF11 PRPS1 TTLL3 ANKRD23 RHOC QKI ABHD18 HUWE1 TPGS2 GPN3 MYO1C CPT1B SYNPO NEDD4 LRRFIP2 NKTR GAPDH USP10 COL6A2 SRSF2 TIGD5 PTPN4 IKZF2 PPIG ZBTB6 ZNF76 PRKAR2A CDC50A SACM1L CCNL2 NEXN PREP SAMD11 PRPF3 SLC39A10 SMTNL2 SAFB2 RNF115 FMO2 CDC14A PLOD1 BAG4 MICU1 SIM1 FRYL AMOTL1 PLEKHM2 USP45 LUC7L ZNF518A ZNF280D ACYP2 MAN2B1 OTUD1 WNK2 RRAGA HOOK3 XPO7 KBTBD3 EMD GDI2 SMG1 SRL TPI1 TNIP1 MPP1 PPP1R15A GNG11 TIMP1 TRMT10C REPIN1 NES MAP10 GATAD2A PEBP4 GORAB RAB1B ITGB8 STARD9 ZNF605 SLC25A36 LRRC2 ZNF331 DPM1 PHACTR2 CEP290 TRIM59 APBB3 FOXK2 ACKR2 ETNK1 XPO5 GOLGA4 GOLGB1 SERPINE1 TRDN GANC SREK1 TEAD1 FAM78A SRP14 HDLBP ZMYM1 XIRP2 TCEA3 AKAP9 CASTOR2 DCUN1D1 DUSP11 GRN AKR1B1 SRSF6 SLC25A46 ATP1B4 RAD50 KIF3A CDC40 MSANTD2 LMNA CLIP1 ZNF572 TMEM65 NFATC1 ACADM BCL2L13 RMI1 RHOF KIAA0408 CTSB CAV2 STRIP2 IL6ST PSMA3 RTN2 SCP2 ZNF558 ZBTB20 VPS51 SLC30A5 CPEB4 TECR ALS2CL SLC25A23 CACNB1 BHLHE40 RYR1 UBQLN4 FGFR1OP2 TPP1 TBX18 ZNF354A KIF5B ANXA2 WDTC1 RALGAPA2 RAB11B TNFRSF1A LMBRD2 MYADM PLPP7 GPI SNAP23 ZNF24 TAF1D RBM12B CENPB RRP12 DGKE IFT74 SMIM20 TFPI ABCA6 NAA60 RNPEPL1 IL18BP SIRT2 HMOX1 UBTD1 SCOC RND3 TIMM29 ITIH4 PFN1 TNFRSF1B PPP1R12A TTC31 SHISA5 YIPF7 TBC1D23 TUBB6 EBF3 ATP2A1 ATM PLN COL5A1 ZBTB1 PDE1A TRPM6 COL1A2 SLC43A2 DDX23 SLC9A5 USP47 WDR1 HYCC2 KDELR1 TGFBI NR4A3 MAX EEF2 DOT1L GIGYF1 SESN1 TEF CADM2 MPHOSPH10 PSIP1 ASPRV1 GREB1L MBNL1 CAPZB LRRCC1 DCTN4 CEP97 LTA4H BAG6 MAP7D3 ARL14EP SYMPK CAVIN4 POMGNT1 TMED4 EIF1AX LGALSL SUPT20H DAB2IP MYH7B SF3B3 AKT1S1 COX10 BGN MYOM2 COX7A1 PKM MSN RASGEF1B FKBP3 THBS1 TASOR JAK1 CTNNA1 ATOSA TAOK1 RSBN1 ARHGAP35 SH3RF2 PYGL ERBIN ZDHHC17 SCN4B CLK1 MIDN MTOR COBL CHP1 SRM MED23 HOXA6 UBN2 ATP5ME TBC1D12 ZBTB35 DNAJC19 CAPN2 RBM5 PRKACA PAN3 ARL5A CLCC1 LRIG3 ZFC3H1 FAM193B TRADD ICAM1 NEURL1 PLOD2 TMEM38A DLD EGFR MN1 SRF PANK3 GBA2 PPP1R3A UAP1 MFGE8 RNF125 EEA1 TMEM182 TUBB4B SUPT3H IPO4 EFL1 HCN2 HHIPL2 SLC41A1 CDC37L1 LYRM2 OTUD6B MUSK RRAD TIMM8B FMR1 CARNS1 LTBR NNAT OGT GYS1 YIPF4 MRPL37 CDKN1A MYBBP1A CEP250 PKNOX2 YOD1 CAVIN2 DYSF SLC2A3 MLEC CDIP1 ACRBP CACNA1S GPR157 ZC3H15 CXCL2 TEX9 CD83 SLC25A39 RNF144B PNMT AGAP3 DHCR24 RNF149 RORA RBMS3 SPRY1 TADA1 OS9 CIAO3 KLF10 NDUFB1 DHRS7C RALGDS COMT ZMIZ2 NFKBIZ E2F4 LRIG2 RYBP SRSF5 PTMS SND1 SMIM10L1 MMP11 SMC3 CSNK2B HYCC1 MAP2K2 SMUG1 LRRC20 TPR MDM4 FOSL1 ZCCHC8 PMP22 ANKRD13B RPL22 GPRC5B ZC3H11A ACTA2 PAN2 CDK3 ATN1 MYC DMTF1 TUBA8 MAPK3 DHX32 PCGF2 AP2M1 CHMP5 PUS10 THRA PPFIBP2 ITGA5 PROB1 EMP2 FKBP4 TBKBP1 HPGD SLC35A3 TIA1 GPRC5C MYH9 PAXBP1 FNBP4 SERPINF1 DDX17 ZC3H6 HK1 SMC6 TAPBP ACVR2B CTDSP1 PCMTD1 HR DUSP19 CACNG1 LNX1 SPAG8 WDR17 CARM1 SLC25A44 RSRC2 C2CD5 STAT3 KY DGKZ TUT4 SYNPO2 SCARB2 BAG3 SNX4 DNAL1 KIF20B DIP2A DYNC2I1 PRRX1 ZER1 TUBB PLBD2 CCNT2 DDX5 CDC37 VAT1 CNTLN RPL18A EXOC5 SAT1 DYRK1B WSB1 DUSP1 HSPB1 TRPV2 POLR1A KLHL21 PTS FBP2 LGMN USP22 ARAF EHD1 ADAMTS20 ADD1 SUB1 LRCH3 KLHL28 BTG2 TESK1 SLC4A10 CCAR1 NBEAL1 ASB12 ACAP2 PATL1 ADCY1 ERBB4 SP3 ATF3 FAM217B UVSSA KTN1 TNRC6A PIK3CA GNG10 CCDC66 EEF1A2 MVP TMEM33 COMMD10 FBXO31 FOXO6 PPM1G MIB1 SAMD1 COMMD8 JPH2 TLN2 ZMIZ1 BORCS7 AMIGO1 PRAF2 PCGF6 RPS5 TRAPPC9 UTP23 XPA RICTOR ANXA11 TTBK2 DDIT4L STAG2 RNASEK CCDC82 HSPA6 SAMD4B RHOBTB2 HOXC10 SLK SLC30A9 PRPF39 TAF6 SELENOW XIRP1 KMT5B ATP6V0C NFIX COX6C GORASP2 RNF7 PPARGC1A INO80D RAPGEF1 POPDC3 CD44 RSRP1 DEDD BCAR1 NSRP1 WDR97 LDHA CLPTM1 HCFC2 EPB41L5 ZNF146 ASB16 RXRA PDK2 VARS1 ANKRD12 UBXN7 CFL1 CTTNBP2 RPS6KB1 USP5 TAF13 SLTM SNAPC5 UQCRB FHIP2A NCAPD2 BCKDK PNISR PTCH2 TAGLN2 LINGO1 FLNA VPS26A ATP1B1 LVRN XRRA1 GUF1 AVIL CASQ1 SRPRA

Column: pone.0264953.s016.xlsx-Correlation_genes-lipid-Unnamed_0; pone.0264953.s016.xlsx-Correlation_genes-lipid-Correlation_between_the_expressed_genes_and_the_lipidic_compounds_accumulated
Caption: genes and 66 lipids as the most significantly correlated and discriminating the two diets (**S10 Table**)  Results of the correlations between the genes and lipids contributing the most in differentiating L+P vs. CTRL.(XLSX)  Click here for additional data file
Genes (16): ELN NES APP CAVIN1 COL1A2 TIMP2 COL14A1 SCD CDH13 CCDC80 SPARC APOE SMYD1 COL3A1 ELOVL5 MMP2

Column: pone.0264953.s009.xlsx-Foglio1-Official_gene_symbol
Caption: list of DEGs in L vs. CTRL and their expression level are reported in **S3 Table**  Genes differentially expressed in L vs. CTRL comparison, their average expression levels and their complete information.(XLSX)  Click here for additional data file
Genes (142): KIAA2013 MBD3 SYNPO GPR157 PRPS1 REEP5 FBXO32 BTBD6 ABCF2 POLG WDTC1 SHISA4 ELMOD3 PPP1R3C EVI5L PGAM2 TNIP1 TMSB4X RBM38 HSF1 ZZEF1 GET3 FBXO31 MLF1 ZNF358 DES STRN4 ANXA6 ZNF628 CASTOR2 MAPK6 DIAPH1 RABEP1 RXRA PRKAR2A PRKCA AHCY EEF1A2 POLR1A KEAP1 TUBA8 AKR1B1 NCOR2 VLDLR FITM1 KIF1C ADCY9 CSRP3 BCL2L13 MOB2 FEM1A SLC37A4 HOMER3 VARS1 PGP SPEG ATN1 ARHGEF10L NAA10 ACTN3 TFEB AMIGO1 ARAF SLC43A2 UBXN6 PPDPF SCRIB NEURL1 E2F6 KCNJ11 PKNOX2 STK40 MYLK2 EIF1AY LRRC42 SMTNL1 LRRC20 RILPL1 UBAC1 RALGAPA2 UBTD1 COX10 CSRNP1 DNAJB1 IGFN1 RPL3L POMGNT1 RAB11B CFDP1 ARID5B TNNI1 CCNYL1 RHOBTB2 EPN2 IDH2 DYRK1B EPN1 TEAD4 ACTA1 CENPB CAPN2 GATAD2A PEBP4 LIMK1 TMEM266 HCN2 PARD3 DHRS7C MYO18B DUSP26 HIF1AN GGA1 LMOD2 PLEKHM2 RNPEPL1 KCNJ12 ZBTB47 PYGM BNIP3 MRPL37 MAPKAPK2 PTDSS1 NDUFS8 PDLIM7 ARHGAP35 DBNDD2 PCBP2 CMYA5 TUBGCP2 ATP2A1 NFIX HR BCKDK MAP7D1 PEX19 SPP1 DOT1L COL3A1 SCN4B GRB10 DCTN1 PGM1

Column: pone.0264953.s013.xlsx-Foglio1-Official_gene_symbol
Caption: L+P. The complete list of genes and levels of expression can be found in **S7 Table**  Genes differentially expressed in L+P vs. CTRL comparison, their average expression levels and their complete information.(XLSX)  Click here for additional data file
Genes (88): COL5A2 COL3A1 CSF1R COL14A1 FRAS1 CSRP3 SPARC ELOVL6 MSN XIRP2 LRRC2 PABPC1 CD68 FSTL1 MMP2 HSPA6 FLNA COX6C SPP1 CXCL12 NUCB1 EMP1 MYADM TIMP2 ELN MIDN CAPN2 SMYD1 COL4A1 NES FOSL2 LAPTM5 PPP1R3A COL1A2 VAT1 ANXA5 PTGIS VIM GNAI2 KY SERPING1 USP25 BGN MYH7B CDH13 EEF1A1 EHD2 CCDC80 ELOVL5 ECM1 PDLIM5 ANXA2 CD9 NDUFB9 CFL1 BAG3 MBNL1 FASN LUM GOLGA4 ZC3H11A ACYP2 FBLN1 C4A XIRP1 SERPINH1 APP ANKRD23 AKAP9 NEXN NDUFA5 ATP1A1 C1S TEAD1 SCD CAVIN1 APOE CTSB COL6A3 PCMTD1 COL5A1 CD74 IGF2 TIMP3 COL1A1 FN1 CST3 THY1
